Source: Rummagene, which extracts columns of genes from supplementary tables. Genes are given as human symbols even where the study used another organism, and not in the table's order.

Genes (1827): MYPN IRX3 FNDC4 TMEM181 CDC50A SIK1 LENG9 HIC1 CLDN12 RERE FIGN ERCC4 CHMP4B FOS TMEM263 B4GALT5 TBC1D15 PSME4 MLPH LRIF1 ST8SIA5 CCDC28B CEL ABI1 PMP22 IQCC DBF4 SAR1A RAB21 LNP1 KLF9 BMPR1A RCOR3 CDS2 FAM219A TLCD2 FAM13A KIF2A EPOR ZNF461 INKA2 MTPN PIP4P1 ESRRB ICMT NRROS GP1BA MCF2L2 SHKBP1 DUSP4 PCNT TUBB8 PRIM1 FOXRED2 GLG1 HYAL1 FKBP1A TEP1 JAK2 WFIKKN2 CCDC112 RARA EGLN3 PEX12 STARD8 FBXO34 SLC35F6 PJA2 BCL7A NHLRC2 MAP2K1 SMAD6 SLC26A9 CLUH ZNF335 SREBF1 PIK3CD ZFAT TRIM25 ADAM17 CDH11 ENPEP EFR3A RTL10 CNTFR AMER1 ATG14 RBM43 MBP BCLAF3 ZNF71 ZBTB43 CAVIN2 DDX55 TMEM214 TNFRSF21 FBXW7 PI4KB ARFGAP2 KLHL31 SLN FAM174A PDE10A KCNC4 AKAP6 SPTSSA LIME1 ROS1 REEP2 UBALD1 SLC61A1 MRO SLC35B4 SPRY4 TIMM44 H2BC18 CEACAM19 PUS3 VAV3 RASAL2 SHISA5 HOGA1 ZNF775 ARID5A CCDC71 CCNT1 RBMS1 ZNF408 KLHL21 YWHAZ LRRC58 CKAP5 ABCA1 SEC61A1 CIITA ZNF609 RIF1 WBP2 CNKSR1 CDYL IARS1 TUBB2A MAP3K8 ZNF280C KCNC1 FNDC3B BCAT1 TDP1 FLYWCH1 SYNJ2 MGST3 GTF2H1 TBC1D19 RNF38 MAFB WDFY3 CYTH4 BTG2 DMTF1 ABCA10 CBFA2T3 ERFE FRRS1 SLCO2B1 TMUB2 NPTX1 SLC16A9 NAGPA MYOF GPR68 MT1X MYF6 SEMA3G TPM4 METTL21C REPIN1 BHLHE40 APLP2 RPRD1B AMPD3 HAUS8 CHMP1B GOSR1 FAM20C LMBR1L BEST3 PDE4A PMAIP1 SLC35F2 CRIM1 SERPINB9 PPOX ZNF35 AGTRAP PDGFA LSS GCLM CDKN1A ALPK3 SAT2 PTGFRN EZH2 GXYLT1 TRMT5 TP53BP2 SMARCA5 CXXC5 CACNA1S PIAS4 SLC66A1 GALNT16 GK PGRMC2 HECA NBPF12 H2AC19 GTF2E2 WDSUB1 STK17A PEG10 PCDH9 MEIS1 PATL1 UBE2O ATG7 SBDS ZNF121 THAP8 COL28A1 MEGF6 PPP2CA GNA13 PMS1 ARHGAP29 CYB5R3 AAAS PACSIN2 NPIPA2 MBNL1 MIS12 TRIM27 PLXNA1 BCAT2 EBPL DNTTIP2 FGD5 ZNF865 H4C8 CMIP PHLDA3 MEST SNN ATF7 NFIL3 PRRC2C HSPA4 SIM1 BMP2 BAIAP3 C14orf93 ZSCAN26 DMWD ZNF610 FEM1C KLHL33 ZNF554 CCDC136 PGM2 NPTX2 CHD1L ZBTB38 RANBP10 LGMN EN1 CLCN6 HSP90AB1 NAA50 PLSCR1 SCX ZHX2 CTNNAL1 FGF9 FAM3C PAICS RLF MRC1 LPGAT1 DDX60L EIF2B4 CIT C1QL3 ACSL4 CIART IL17RA AQP3 SCARB1 ZFP1 ZNF281 PLEKHA5 ACTR3B MYL12B RBM20 TMEM208 BRAF ARHGAP15 PDIA6 NFAT5 NUP210 NCOR2 ITPR3 PLK3 PRKAA2 SNAPC4 ACSF2 EFHD2 TRIM65 GEM GSDME TBC1D9B TP53INP2 ACTR3 GNA12 ARL8B TMEM87A ZBTB4 POLR2A OSBPL10 CLSTN1 DCBLD1 ABLIM3 KLHL22 SLC38A4 RPN2 ZNFX1 FAM20A FBXO3 RASGRP3 CCDC57 ZDHHC2 CNDP2 KCNIP3 ATP11B ABHD18 RTN3 VWA1 LRIG2 MCU RAB3D CYSTM1 ENAM CCRL2 FAM117B CFLAR CPD SERTAD2 MAPK1IP1L GPATCH1 AHNAK SLC9B2 TDRD6 CHFR DDIT4 STRIP2 MST1 WDFY4 CCDC93 GINS3 MLIP GREM1 MIEF1 CTDSP2 IL12RB2 AP1S2 FERRY3 PEA15 DDN ING2 BCAR1 WNK1 CENPC ZNF652 CITED4 PELI3 WDCP USF3 ZNF441 ZSWIM1 KLHL9 LATS1 NBPF14 TECPR2 ZNF275 CDC14B CSNK1A1 MRTFB FAM181A RCL1 RXRA COX15 ZNF12 NR4A3 SFXN1 PLEKHO1 PRAG1 SLITRK4 NPIPB6 DTX2 TMEM41A AADAT ERN1 C14orf180 MTNAP1 FKBP10 ASB5 TMIE NFE2L2 CHODL LOXL3 BCCIP IST1 ILF2 SMC1A CDYL2 ESYT1 SLC25A16 EPC2 GGT7 ARFGAP3 IRF2BP2 ZNF256 RAB3A SH3RF1 H2BC21 NOP16 HMGXB3 SLC25A34 AKAP19 WASHC2A GPR176 WSCD1 NR1D1 NHERF1 TPCN1 CAPN2 UGGT1 HSPA12A IL6R ARVCF CRYBG3 RHOC TM2D2 MPRIP TNFRSF1B SELENOI CRISPLD2 MSMO1 ZNF655 GADD45A MAFF AGPAT2 PIK3R1 SBK2 SLC66A2 STARD3NL HIRIP3 MIEF2 ZNF697 ANGPTL4 ASXL2 GANC SYNPO2L CRHR2 ZFP14 FNBP4 ARHGAP23 NT5C3A CSF3 GLMP MRPS17 MXD1 TCF7 PDGFRB GLRX2 PPM1B EPB41L3 RPP25L SLC35F5 UCP3 MIX23 RIPOR2 EMG1 PPARD HNRNPU PABPC3 C1orf216 SLC30A2 TOGARAM2 OXNAD1 MYO19 VASH2 MEAF6 TFCP2L1 GNL3L SLC25A13 ESRRG ZNF395 PTPRQ RAB35 DNAJB5 ARPP19 YWHAG HSPB1 C19orf12 ATG4C PKIG CD164 MSTN DAGLB ZNF594 FLNC XYLT1 ZNF317 LMCD1 MASP2 TESK2 GPD1 BCLAF1 EEIG1 PPFIBP2 CNIH4 MOB3B EPAS1 COG3 CDV3 DCPS CTPS1 CDPF1 RAB1A ZNF251 SELENON ADGRA3 FHL3 SMPX SMG8 ARHGAP28 NFKBIE SLC11A2 VAPA MAN1A1 ZNF607 TBC1D20 SLC35E2B PABPC1 SDHAF4 ZSWIM5 ITGA7 GABPB1 GRAMD4 AXIN2 B3GALNT2 SPTAN1 CTH TMEM68 PACS1 RNF115 ZFAND5 QKI SVEP1 CD53 PRR12 ARL10 PTBP3 POPDC2 NAT9 EXT1 QSOX1 NFKB2 HPS4 CDKN1B USP42 FYTTD1 CCDC141 SERPINB8 TBX15 VPS18 BMP5 TTC17 PAXBP1 MPP3 HSD11B2 ALG2 AKNA SGPL1 GOLIM4 FOXO1 MYL12A FAM177A1 MAP3K9 ZDBF2 AHSA1 EFR3B HPDL LIG4 RFX7 RHOJ GNA14 TRMT2A CFAP53 JUP COL27A1 PLBD1 TRIM45 ABCB4 NANP MGAT5 CPT1B FAN1 DAAM2 ATXN1L TRAF3 MKRN1 PPP4R1 CCR1 H4C14 KRAS N4BP2L2 ACAP1 ODC1 SLMAP PPM1D PRODH MAD2L1BP TYROBP PRELID1 ZNF292 PERM1 RCN3 DHX9 SDC2 GADD45G H6PD OAT HYLS1 KBTBD7 PIK3C2A VCPIP1 SNAI3 C1orf162 TRAFD1 IPMK ZC3H12A ERO1B SRSF7 CIPC PHOSPHO1 ENPP5 B3GALT1 SPOP ZCCHC17 ORC2 ZBTB3 ZNF618 SLC38A3 SCML1 PLEKHG2 UAP1 NRAS RHEB PLXNC1 CAST SLC37A1 PAAF1 STX3 CERT1 ZNF77 THRA BMP6 SLC35E4 UBR5 HEXA ATXN2L ABCD4 TADA1 DRAM1 BCLAF1P2 PELI1 PHF21A ANKRD17 NPIPB3 ABRA HMCN1 PLB1 PIGB VSIG10 TMEM131L PTCD1 CLIP1 DIPK1A CCDC80 RHBDF1 AMDHD2 MYO18B HNRNPH2 SMG1 VCL NAB2 DUSP2 ADAMTS1 RAP1GAP2 SMURF2 CLK3 ZCCHC9 BCL2L1 SIK2 TBX3 ZNF385C TAS2R4 C9orf85 ZBTB21 LATS2 ST3GAL1 SLC2A4 C10orf88 FZD10 CEP295 RANBP2 HNRNPA3 ALDH18A1 RIMKLB NR1D2 CCDC180 LMOD2 ZNF248 ZNF547 PFKFB2 HSBP1L1 SETD6 GSAP CA13 LBP DPF3 CLCN7 SPPL2A CYTH2 VWA5A FHL1 ANKRD2 ZFHX4 KLHL38 ABLIM2 PNISR SYNCRIP ZNF507 GASK1B RELL1 TRIM68 NPIPB5 HSPH1 SPATA2 CCDC117 OTUD1 CDK11B SARS2 PSMA1 STC2 TAL2 BLTP3B LRP12 INPP5F MARCHF6 POTEG HEY2 EGR1 PICALM MAMSTR FJX1 CRTC1 CPEB4 HSD17B12 THBS2 SLC38A6 MLLT11 MYO18A STARD7 GPAT3 DYNLL1 JUNB AUTS2 SMAD1 MGME1 ZNF839 PRDM2 IKZF2 NCKAP1 ZC3H6 TMEM129 PPIE P2RY6 SPATA7 RNF144B ARHGEF10L SLC25A36 RBM14 IGSF6 PLCL2 ADAMTS19 TNFSF10 MOB3C ETS1 NDRG3 TARBP1 IER3 SMARCAL1 CNNM2 LRRFIP2 PILRA ACSL1 ZBTB25 EPS15L1 IRAK1 MAP4K3 SCAF11 MAX MLXIPL RUNX3 MAP3K14 POTEM IL18 DPP4 PKP1 WDFY1 DNHD1 MAPRE2 DDT HMGN1 PFN2 CIC NEDD4 KAT7 PINX1 TOLLIP HEBP1 KRT31 P2RX5 IFI6 DUSP7 TCERG1 RAB29 BCAS2 MTMR14 RDH13 RSPO3 CSK SCAF4 WTAP RAB40C INPP5B SMYD4 MOCS1 EIF4A3 XPO1 TCEANC TANC2 DYRK1A ZNF346 ZBTB48 C8orf58 IFRD1 KAT6B TOR1AIP2 CASP8AP2 BRICD5 APEX1 PAX3 ARL4C C8orf33 PLA2G15 CRACR2B AKAP1 RELT HOMEZ PPP1R37 CTNNB1 ARMCX1 NPIPB8 PIDD1 PLPP7 FSTL3 DCAF15 ZNF846 AGO2 ANKFY1 PITX3 UBL3 EYA1 ZNF319 ESR1 PHC2 ARMCX3 PDK4 HMGB3 KLHL30 SLC38A2 PDAP1 UBE2R2 ACIN1 RRAGC NAP1L5 RUBCN HNRNPK MYL12BP2 SLC37A2 DENND2C DCAF8 KDM4D CHST1 SIAH2 SUZ12 SIRAL2 KLF8 FBXO48 ASB10 HK2 RAD9A SLC30A4 JOSD1 KDM5C ABHD10 EEIG2 UBAP2L RNF146 ZYX MYOM3 RPP14 UBAC1 ZNF566 GOLGA6L9 ZNF768 ADCY7 SLC25A18 GPR137C BLOC1S2 BACH2 RBM15B UBL4A RPL22L1 LMO7 PHYKPL UBAC2 UCK1 PSEN2 MOB1A GTPBP1 SNX27 SEC31A TMEM108 MYOG LRRC66 KIAA1191 PITPNC1 MGLL ATP9A CERK CHIC2 SEC31B CLMN ZBED3 NPIPB12 MARS2 RUFY3 PLGLB2 USP51 SNX1 TUBB8B H2BC11 PKD1L1 HMOX1 PREPL USP12 PANX1 KLHL18 ADCY9 SH3BP2 NPC1 NPHP1 MAP3K7 CYREN CAPN5 LDLRAP1 POMGNT2 ATP2B4 CYP4X1 RNF128 SMCR8 CA4 ZNF862 HEY1 UAP1L1 HS1BP3 CFL2 AAK1 IL1RAP ABCA5 CCT8 STAB1 SEMA3C GREB1 MKNK2 PPRC1 UBE2N KLF16 CHRDL2 TFE3 CPEB2 TBC1D23 FLVCR2 GTF2A1 FUS SMIM29 ABCC12 NOLC1 XPO5 NRAP SHISA2 IGSF9B PPP1R15A G2E3 KLF5 NEU1 SRSF3 CREB5 FBN1 IPPK CIMIP2B UBTD2 USP47 IFT27 RILPL1 AVIL PITX2 RNF167 TMCC2 ZNF747 DUS3L MAGI1 FNBP1 FHOD3 ABCB1 SLC39A14 PRKAG2 TMEM127 DKK2 ANKRD9 JSRP1 SH3GL1 HAS3 TLR4 ADARB1 PAM SCHIP1 CHST3 MUC20 FAM193B LYPLAL1 PTPN21 PNO1 AGAP2 SRRM3 KCNQ4 MEDAG NFX1 PIK3CB PUS7 LPIN1 SEMA6B DCLK3 CLEC2L IMPA1 BLOC1S3 SLC25A27 SUFU CORO1C ASAP1 TMEM184B NPAT BCAR3 CHST15 NOTCH2 IFT81 KDM4A CLIC4 PTGIR ABI3BP ZCCHC10 BRAT1 PLEKHH1 FEM1B FAM131A DGCR6 ST6GALNAC3 SETD5 DGCR2 RHBDF2 SULT1A1 ARRDC4 PDE7A KCNIP2 GPSM2 TBC1D10B PSMD11 RNF103 HSPA1B ENPP1 IL31RA RNF157 ENDOV GPRC5C ZNF207 GLRX3 ZNF354C SPINDOC RAB7B NOL3 ZNF717 HSPA1A RGS14 PIM1 SNCB BAHCC1 ANXA3 ANKRD54 MBD6 GGNBP2 FAXDC2 NPHP4 TP63 KLHL41 PLXNB2 STK26 NOC3L YWHAH RP9 CPED1 IER5 TMEM63A SMC5 INHBE SYT7 SLC38A7 PLPP1 DHRS7B ZSWIM6 KATNA1 SLC26A11 LARP4 NPIPB9 JUN NEDD9 AKIRIN2 NAGLU SOX4 LRRC52 HNRNPR TXLNA MYO5C OXSM PRPS1 CECR2 ABHD2 MFAP3L CD84 DAPK2 S100A16 SLC22A5 FAM50B EEA1 RNF114 BAMBI SGK1 TEK RHOBTB1 ZNF84 KIAA1217 LRRC59 TRPM7 WNT11 ZNF808 ENTREP1 DRC3 C6orf136 NUPR1 SAMD13 WBP1L FBXO32 FRMD3 DOCK10 C15orf40 GNAL CDC37L1 DYRK2 SMURF1 SLC15A4 MAGEF1 TRIM32 VASN MTERF4 ATP6V1C1 ERLIN2 TNFAIP2 ABCC2 H4C15 ZMYM3 RASSF5 ACOT8 OTUD7B APBB3 IP6K3 OSGIN1 KANSL1 NKRF GPRC5B RIOX1 BNC2 CD14 CDK4 PLIN4 YRDC RIOK2 ZNF304 FAM20B TMTC1 VGLL2 ESCO1 WDR6 ZNF232 RNF44 LCOR HDAC5 LCLAT1 FGD2 ESYT2 RCCD1 IRX5 FLRT2 GATAD2B DUSP11 ZNF429 ZNF394 DNMBP MAPK7 SEPTIN1 ITGA9 CCDC9B LARP1 ZFYVE27 ATP1B1 HNRNPH1 FSD2 NRIP1 LYAR HOMER2 FAM53B SDC4 PSD3 LRFN4 PSMB1 LAMB3 ZNF320 ZNF616 SPCS3 LIMD1 PIGA RGS12 FURIN PPM1G UTP25 ZNF581 TMEM233 USPL1 SBK1 ST3GAL5 SLC2A11 OLFML2A FIGNL1 ST6GAL1 COTL1 ACKR3 KY DENND5A SYNE1 VAMP1 BICD1 USP13 WRAP53 CD58 LCAT HOXC8 SNED1 ACTN2 COX18 CSRNP1 GSK3B TRAM2 ZSCAN22 RREB1 NUDT17 ACOT9 PECAM1 FAM13B TRIB2 UTP3 PKD1L2 FILIP1 PRKG1 RNMT BMP8A LYSET MRPS25 ZNF250 SOAT1 ANGPTL2 TGFB2 ZDHHC9 TFIP11 SOS1 STX10 ZNF76 MKRN2 KIF7 TRIM63 VPS37A FLNB FBXO10 GAB1 KDM6B CCSER2 FNIP1 SPATS2 CEP170 TTLL7 FAAH C8G PRICKLE2 CRK RBM39 NIBAN2 SEPHS2 DIPK2A SLC25A30 PIK3C2B SLC36A4 NPIPB15 ZNF766 GPSM1 AFAP1 ABRAXAS2 ISOC1 GOLPH3 CAMSAP2 CYLD SRC CDK2AP2 RRBP1 ZDHHC17 EIF4E2 EIF1AX NFIB SNX21 MGA UBXN11 BAIAP2L2 JAK1 PER1 SMPDL3A CNST THAP3 ARMCX6 CIRSR YES1 ITIH4 UBR7 SCARF1 PNRC2 DBNL FBXO44 STOX2 RNF216 GAREM1 RAB3IP ZBTB16 CCNC SOCS7 CRYAB MAPK8 RND3 DNAJA1 LILRB3 ILDR2 AOPEP SMARCD2 ARF4 LRRC14B MPHOSPH8 PRG4 DDAH1 NANS NCR3LG1 SMIM14 ZNF527 SLF2 CEP76 ADAM15 OSBP MYO9A SLC47A1 SAMD4B NUP188 TICAM1 FNIP2 KLF6 GPR157 RASD2 MIDEAS ARK2C LONRF3 SDCBP SRGAP3 ELF1 TTYH3 CDC42 VDR ITSN2 TSC22D2 ZNF274 SNX16 KIF1B NPAS2 SSBP3 RPL7L1 MXD4 DDR1 C4orf33 PPM1F CRY1 SYPL2 ST3GAL6 MAPKBP1 PDCD6IP LOXL1 TTC23 NUFIP2 PAQR9 COL4A1 TMC6 TOPORS FRS3 OSGEP EBF2 ARCN1 MBNL2 RUNDC1 TNS1 ENG RUNX1 FGD6 ALS2CL CCT2 SH2B3 WDR37 MAP7D3 HSPBAP1 DOK7 KPNA1 QSOX2 HEATR1 KMT2E SYNPO2 ATP8B4 ATXN7L2 AMPD2 EGR3 CSF1 PALD1 MYO7B STRN3 RCN1 SF3A1 STON2 CLDND1 CES3 CARM1 PAPOLA MUSTN1 ARF6 NOCT GNG5 FGD4 BSG C17orf58 NOL4L ACVR2B ADD2 ICOSLG SCN2B MEOX1 CREBRF ACTN4 RAPH1 VCP TTLL4 MAP3K2 KCNJ2 WFS1 LYVE1 MMACHC KLHL15 TUBB6 RNF34 SRP72 ABCA7 PRORP NPIPB4 ZDHHC11B AP1AR KMT5A MSN TEAD3 MAN2A2 SIPA1L3 MOCOS HSPB7 AFAP1L1 RBBP6 CBX7 CX3CR1 ZGRF1 MBTPS1 UBE2D3 DLGAP4 MLLT10 C2CD5 LGALSL ING4 PIGW CCDC28A COLQ WDR81 JMJD7-PLA2G4B THAP7 ANP32A USP2 MYCBP2 UBE2A KLF11 KIAA1755 NADK UNC13D MRFAP1L1 AAGAB ARHGAP24 EIF4ENIF1 PELO PPP1R27 ATP1B3 RRP12 BRD3 TMEM201 YJU2B SH3BP4 ZMAT5 HOXA5 SATB2 WARS1 SELENOT MYH9 CCT5 TAB1 MIDN PKN3 SFMBT2 WLS PRKACB DUSP1 GPX3 DNAAF9 RAB15 FAM13C MADD TAF1D GTF2IRD2 FLRT3 BACH1 SFPQ ABHD5 MTMR3 RBBP8 LTBR PACSIN3 PPARGC1B ELF2 ZNF551 WDR1 NEMP1 CUL9 ZBTB40 OSBPL9 THOC6 GLIS2 TMEM140 ZNF225 CLTC TMT1B PLEKHM1 TTC9 CSRP3 APMAP CHP1 SPATA13 STEAP4 ATP1B2 PRKCE PAPPA ZNF415 TMEM158 NPIPB11 XIRP2 SMTN MROH5 PPP1R3B ZNF727 MIS18BP1 ANGPTL1 NFATC3 CD151 LAMP1 TUT4 PTPN14 ATXN7 SNX8 RASSF1 GALNT10 PPP2R5E TOR3A HDGFL3 CENPN ZMYND8 TMEM192 ANGPT1 ZIC1 ZNF552 SLC35D1 CYP2U1 CHD2 BCO2 CC2D1B ZNF608 USP31 ECM1 GMPPB TMEM38B CYTH1 SLC6A1 SGF29 CSGALNACT2 FN1 MAP3K7CL MAFA BICC1 HHATL COQ10B UCN ZCCHC8 CLCN4 PPARGC1A AGO1 AMD1 PHF13 ANKZF1 JUND RNF185 ARHGAP12 NPIPB13 MAP3K20 DST MORF4L2 SCFD1 THNSL2 MCM8 WEE1 SOBP PDE5A HIPK3 POMT1 RRS1 GCNT4 ZNF195 ITGAV PHLPP2 CSPG4 RUNX2 NPIPB2 SRXN1 PITPNM1 KCNT1 VASP CALU AIF1L NKX3-1 AP3S2 CRABP2 MPZL2 TNFRSF1A POLM ARMC5 POLR1F MAPK6 RGPD1 SLC38A1 NFKBIA SUCO ATP7B UBE2QL1 PLIN2 SMARCAD1 ETS2 LRRC38 SIM2 CTSB GLCCI1 STRN CROCC VEGFA KLHL29 ZC3H10 CLTCL1 CCHCR1 DGKZ CEP95 SLX4 KALRN CCER2 NUDT19 ZNF106 SH2B1 DIXDC1 SLC4A7 EEF2K GATAD2A FAM131B DNAJC3 ZNF619 TXNRD1 SLC6A8 ZNF844 FKBP1C SFRP2 TNFSF13B FCN3 ZNF74 CCDC71L CYP27A1 EAF1 SLC22A4 NINL STOM BRD1 MED13 SLC25A29 IRS1 CHKA ZFP2 SIGIRR ZNF44 MAF GAR1 IGFBP5 COMMD5 HACL2 NUP153 TUBB4B ZDHHC18 PTPDC1 ANKRD1 AFF4 RBM12 C1orf198 PFKM MIB1 SPIN3 DDX3X SAT1 CIP2A WDR3 ZNF654 KLF3 LEAP2 H2AC18 RAN USP28 GLUD2 ZNF436 TSC22D1 IFT20 DBP TEX2 TRA2A PKIA MDGA1 ZNF558 PIK3IP1 UBXN2B EOGT GABARAPL1 TMEM60 PDE4D COL4A4 COL6A3 TBC1D8 UBA2 PCF11 FAM110B SMAD3 TSHZ1 TTC32 SLC39A10 RNF144A SLC12A2
Column: 41598_2021_3393_MOESM2_ESM.xlsx-RRHO_-_B1_ECC_vs_CON-Unnamed_1
Caption: ‘single-bout’ study9, 234 (93%) were identified in the current work and 97 of these (4**1**)  Supplementary Information 2

Genes (687): ZNF106 TENT4A SVEP1 KLHL21 RADX ESRRB SLC9B2 CX3CR1 SYNPO2 KY PODXL NYNRIN NOL3 KLHL41 NR4A3 MID1IP1 EIF3L SYNM TECPR2 LONRF3 KLF11 FIGN ADAMTSL3 RECQL4 CTDSP2 FN3K THRA PRKAG2 ARHGAP29 FZD3 MFHAS1 UBR5 FYTTD1 AMPD2 ZNF700 GXYLT1 PILRA TESK2 MVB12B H6PD UBAC1 SEC61A1 BRD3 KIAA1755 PDE10A MED12 PHF3 CAMSAP2 ABCG1 AAK1 NEU3 DHX32 ITPRIP CEL SH2D3C VASN SPTSSA PRR12 HSPA1A CHST3 TFEB LEO1 SPRY4 TBC1D22B PIK3IP1 KCNA7 LARP4 CNOT9 APLN EBF2 RNF128 USP31 VWA7 ERFE RBM14 QSOX2 TIMM8A CLN8 ZIC1 TEK MTRF1 PLS3 MIB2 N4BP2L2 KAT6A DCTN5 SLMAP POLR2A ZNF480 SLC45A3 INPP1 SLC12A2 DCLK3 CIC MAP3K14 KLHDC1 NR1D1 PDZRN3 DAB2 DOP1A RDH13 SIPA1L3 CD300LG LRRC66 ZDHHC17 KCNIP2 HDAC9 INTS11 TSC22D3 ATF7 HDAC5 SLC35E4 ALPK3 FABP3 RASA3 CYREN SMAD3 GLCCI1 TMEM120B SLC31A1 ZNF182 KALRN LATS2 PAIP2B WDR37 P2RY6 CD58 C9orf85 KIF21A LRRC2 BACH2 ANKRD54 FAM219A ITSN2 FAM78A UBE2G1 STAB1 EIF4E2 ARK2C JAK2 LRRC52 RBMXL1 CFL2 NFKBIA SLC38A6 GOLIM4 CACNB1 FASTKD3 RUNX1 GCLM HOXA5 PTPRS ZNF579 FBXO3 PREPL TEF PTPN3 KCTD21 PLEKHG2 SLC35E2B NPIPB13 PPARGC1B ESYT1 GADD45G MYL6B RGMB ITIH4 OSER1 IL17D CYP2J2 AFDN NRBF2 CNNM2 KSR1 ARG2 CDKN1A PER1 RNF6 MOCS1 BCL7A PHLDA3 SLC38A1 ZNF335 GREM1 MYH9 KLHL33 PITX2 SLC36A1 FAM117B VWA1 DBNL THBS4 MIA2 OSBPL9 ITPR3 BHLHE41 GABARAPL1 GP1BA FGD5 NPIPB11 EFNB1 KCNJ2 CLIP1 ENPP5 SLC2A11 PTPN14 ARHGEF37 DOK7 DIP2B ZNF629 PGAM4 RRS1 SMURF1 ZMIZ1 ARF4 MAFF SLC22A5 SLC18B1 POU3F1 PPDPFL SMTNL1 DDR1 ING2 ZNF35 CRK SEMA6C CRY1 TRIM32 RPP14 NSUN4 GAB1 ZNF490 PLIN2 CRIM1 USP47 PGBD4 UQCC2 PLCL2 RGPD3 ANKRD27 NPHP1 ACSL3 NAP1L5 DBP ITPRIPL1 RAB21 HYLS1 DORIP1 SIM1 MGME1 PDE7A ABRA ANGPTL2 XPO1 MTRES1 PRAG1 ZMAT5 DUSP10 NFIB C8G FNBP4 ZNF74 FLYWCH1 SIK2 OTUD1 FZD7 PPP2CA TMEM131L ZC3H6 RGPD4 PKP1 SMAD6 KLHL9 PDE4D TAL2 NINL PERM1 ZNF766 DHRS3 RUBCN ABCC6 PIM1 ZSWIM6 MAP3K9 YWHAQ C1orf162 DHDDS AMOTL2 NEO1 ZNF697 DUSP7 RGMA SPOCK2 DYRK2 MIEF2 ZNF76 PPM1F PUS7L ANO8 ARID5A BMP8A ABCB4 TEX2 LOC128125822 NEDD9 AOPEP TMEM138 FANCC ZNF207 CDCA7L CCDC141 PPP2R1B FTL MYBPC1 DERL1 SOBP NUDT13 TP53INP2 HSF2 ASB2 SFPQ WDCP ZNF346 TSC22D2 SMG1 SGPL1 SLC43A1 EPC2 CDK12 ANKMY2 KMT5A RAB17 ESYT3 DCAF15 PPARGC1A KLF4 CRYBG3 ZMYND8 ZNF281 BLTP1 PALD1 MIF4GD AZIN1 YWHAZ AP1S2 ZNF317 NDEL1 ARMCX3 SOS1 LRRC38 ZNF395 KLF7 POPDC2 VPS9D1 SH2B3 CLDN12 CDK8 NPIPB4 C10orf71 ST6GALNAC3 NCAPD2 RUNDC1 GADD45A MKLN1 DCAF10 TNRC18 BAHCC1 PIGW CHRDL2 FGFRL1 SLC38A4 PITX3 RBM12 CLTC IRX3 TPCN1 TMEM47 SRSF1 CHPF2 MTSS2 NES MBTPS1 KIAA1217 LEMD3 CTXN3 SH2B2 SCARF1 TRIM25 NAA25 LETM1 ABCB1 FBXO48 CEP170 PAG1 RBM39 ZNF493 TRAM2 HSPA1B PKN3 USP28 EAF1 FJX1 NUAK2 RIMKLB RRBP1 BCO2 PSMD11 STX7 PIK3R1 ORAI2 STARD7 LBX1 CUEDC1 DNAJB5 HK2 TNFRSF1B ZC3H12A NR1D2 LATS1 PRRX1 SAMD10 MAPRE1 ABHD2 CYP27A1 SCN3B TLR4 TMEM60 SEMA3C GK CPXM1 NF1 MKRN2 GLYCTK CHST15 ZNF354A ZNF440 HPN LMCD1 LZTS1 ZNF320 ILRUN PDE4A TPM4 MRTFB SELENOI WFS1 NPIPB5 PMP22 HYPK KLF2 TMEM94 GTF2H5 MPP7 ACVR2B SLC25A13 TUBG1 XIRP2 CSF3 ABCA1 IRS1 RBM38 OPA3 DTX2 CSRP3 SH2B1 KPNA1 PER3 MXRA5 PRDM10 TMEM120A BRAF PTGER4 MAGI1 DYNLT1 ZNF18 ENTREP1 GPSM1 IGSF9B MAPK1IP1L IGF1R CTH RSPO3 UBR7 ETS2 SLCO5A1 SCARB1 LINGO4 ENPP1 MLPH ZNF618 TMEM38B MYO7B MSN ANXA3 VPS45 TP63 FBXW7 OSBPL10 IRF2BP2 TCF15 SREK1 HYCC2 RGPD8 VDR PDE8A DUSP11 RALGDS BLOC1S6 KANSL1 H1-0 LPAR6 TPPP RASSF9 MGA TUBA8 LCMT2 NIBAN2 SAT1 CYP4F12 CYP2E1 PPM1B ERO1B UAP1L1 NPIPB2 SEPTIN1 WDR81 WEE1 ARPP19 PRKCE ZBTB43 VASH1 CEP68 SLC25A40 CEBPB QSOX1 FAM20A COL4A2 MAPRE2 RHOBTB1 AGO2 CCDC127 SLC35B4 EIF4H TMEM131 SOCS7 KDR POPDC3 RBM20 ATP1B2 PCIF1 CPED1 CHD1L FAM227B SSBP3 RREB1 CORO1C OSBPL6 TAF3 KCNQ4 HSF4 CDK11B SEC24A RNF144B ABHD6 ZNF77 MAML3 SMC5 RNF38 CHSY3 NDRG3 GANC MUC20 ATXN7L2 ACTN2 SORT1 TRIM38 QKI ELF1 DIPK1A HMGXB3 ELP2 ZFHX4 NPIPB12 TMEM140 SUFU ITGB6 ESRRG DLG5 FAM110B NUP210 P4HB SHISA6 SYNPO2L CA4 LMOD2 FAM13C UBALD2 DENND2C TRPM7 PAICS ARHGEF6 ZMAT3 ABCA5 ARFGAP2 KAT8 AFF4 SGCG ST6GAL1 OTUD7B MEOX1 EEF2 PTGIR LYAR ENG ZNF827 PLPP1 NPAT PJA2 FNDC3B CYRIA DYRK1A EMC3 SIK3 DIXDC1 MFAP3L IGFBP2 ADGRG1 FAM174B JUND NEDD4 DTNBP1 TBC1D3C DTX4 ZDBF2 FLNB RNMT CARM1 CDH24 HOGA1 PPP1R16B BTG2 HSD11B2 FCN3 TRA2B BMP5 THRB AVIL ZBTB21 CLCN5 NFATC3 TNFSF10 FHL5 SNN KDM5C SLC66A1 UBTD1 THOC2 SPATA25 RFNG RAI1 LYPLAL1 GM2A GTF2IRD1 LRRC14B PI4KB ZCCHC9 CIART ASAP1 TSHZ1 ZNF451 TMCC2 ARHGEF10L FLNC GATAD2B VGLL2 TARBP1 CCDC136 FOXN2 CECR2 STYXL2 COL4A1 SLC6A6 NKX3-1 PHLDB1 SUMF2 SIKE1 PPP2R3A
Column: 41598_2021_3393_MOESM2_ESM.xlsx-RRHO_-_B2_ECC_vs_CON-Common_unique_gene_lists
Caption: ‘single-bout’ study9, 234 (93%) were identified in the current work and 97 of these (4**1**)  Supplementary Information 2

Genes (686): PPP1R16B KLHL21 FAM174B PTPN3 ZSWIM6 LEMD3 PGAM4 PRKAG2 ARK2C SNN MAP3K14 PER3 SH2D3C VWA7 JUND PREPL SLCO5A1 FAM78A LETM1 MAFF AAK1 TUBG1 FHL5 PAICS CLIP1 SLC6A6 PDE7A PPM1B KLHL41 RADX FBXO48 RAI1 RDH13 PHF3 KAT6A OSBPL10 NOL3 MLPH FYTTD1 FNDC3B ANKRD54 ZNF618 FAM219A EIF3L NPIPB2 LRRC14B ZDHHC17 ANKMY2 ARHGAP29 SIKE1 KSR1 RAB17 TBC1D22B CEP68 SLC12A2 SCARF1 MAPRE1 ASAP1 ARID5A TSC22D2 ZMIZ1 KIAA1755 ITPR3 SMAD3 SFPQ SLC43A1 KANSL1 PI4KB ZNF106 MID1IP1 TMEM131 DBNL DCAF10 TRIM32 PIK3IP1 MYBPC1 ALPK3 CORO1C CYRIA RREB1 CNOT9 RUNX1 BCO2 RRBP1 KCNA7 TRA2B P4HB NPIPB5 TMEM131L SOCS7 NCAPD2 MTSS2 UBE2G1 DYRK2 GATAD2B MBTPS1 SLC38A6 RASSF9 SLC45A3 EIF4E2 PRDM10 ENG CECR2 ARF4 CFL2 CLTC PDE4A GLCCI1 NR4A3 CARM1 NEDD4 TRAM2 ITPRIP ZMAT5 MYH9 BLOC1S6 PPDPFL ZNF827 SGPL1 PUS7L SLC38A1 HDAC9 SLC38A4 VWA1 BTG2 RNF6 PTPRS MFAP3L MAPRE2 MED12 PIGW DUSP11 CYP2J2 ACTN2 FGD5 ANKRD27 ITPRIPL1 H1-0 ZNF697 CHST3 AFF4 HSF2 UBTD1 TEF PHLDB1 CTXN3 DUSP10 PRAG1 FGFRL1 ARMCX3 POLR2A RNMT MAML3 CYREN GTF2H5 SELENOI LONRF3 HYPK DIP2B SLMAP TFEB ST6GALNAC3 EPC2 RSPO3 AGO2 PERM1 RASA3 IRS1 C1orf162 MTRF1 TMEM38B RBM12 CEL RGPD4 SSBP3 PJA2 PAIP2B RALGDS KLHDC1 IGSF9B ARHGEF6 HOXA5 SLC36A1 PLCL2 GAB1 SLC35E4 DCAF15 DLG5 SPATA25 ABCC6 NIBAN2 SLC31A1 SREK1 TECPR2 HOGA1 SORT1 RBM38 NAA25 UBAC1 HYCC2 ANO8 DDR1 MGA RHOBTB1 SLC66A1 TMEM138 TNFSF10 NPHP1 WDR37 DHRS3 RBM14 TP63 CEBPB AP1S2 ESRRB AZIN1 CCDC141 NUP210 FZD7 OSBPL9 ITGB6 TESK2 ABCA1 NKX3-1 RBMXL1 ANXA3 ZNF182 QSOX1 USP47 NEU3 GADD45G FAM110B ZNF766 ABHD2 PILRA YWHAZ EEF2 SLC25A13 FIGN TBC1D3C PDE8A ZNF629 FANCC TUBA8 DOK7 ZNF18 C9orf85 PPM1F FLNC ZNF74 DYNLT1 APLN AMPD2 PRKCE ZNF77 ZNF281 PITX2 LATS1 SMURF1 IGF1R KCNIP2 SH2B2 FAM20A CDH24 CSF3 SPRY4 TEX2 ABCB1 OPA3 PHLDA3 TPM4 MAPK1IP1L GPSM1 LRRC2 KCTD21 ATP1B2 CEP170 MPP7 ZNF335 GREM1 ACSL3 AOPEP NSUN4 RPP14 KLHL33 SLC2A11 LMOD2 ESYT3 ZBTB43 PPP2R3A GCLM TIMM8A CDK11B PKN3 CTH SRSF1 ABRA SOS1 KLF2 PTPN14 NINL TPCN1 GADD45A MIEF2 NFKBIA DNAJB5 USP31 SEMA6C DORIP1 ZNF700 P2RY6 THBS4 CDK8 SMC5 ENPP1 FBXO3 NR1D1 NES ATF7 PIM1 UBR5 CTDSP2 GK HK2 HMGXB3 DIXDC1 TP53INP2 ZNF346 ABCB4 RBM39 KCNJ2 OSER1 SLC25A40 AMOTL2 CLN8 NPAT DTNBP1 ZNF493 SIK2 ZNF207 KPNA1 GANC STARD7 CPXM1 TAF3 RUBCN DHDDS PLEKHG2 CHRDL2 ANGPTL2 SMTNL1 CSRP3 PDE10A HSF4 SCARB1 SEC61A1 CCDC136 DCLK3 OSBPL6 LRRC66 SPOCK2 NF1 PPARGC1A BLTP1 KY SLC22A5 FABP3 ABHD6 NPIPB4 WDCP XPO1 PLIN2 ADAMTSL3 ZNF320 RGMA MAP3K9 TENT4A ZCCHC9 ESYT1 GTF2IRD1 FAM117B LEO1 JAK2 DBP UBALD2 OTUD7B TMEM120B NEO1 HSPA1B FASTKD3 SUMF2 MVB12B NDRG3 CA4 ZC3H12A ZNF35 NPIPB12 SLC18B1 YWHAQ NUAK2 RGMB SH2B3 DIPK1A VASH1 ZNF579 CUEDC1 FAM227B POPDC2 CRYBG3 SIPA1L3 NUDT13 VASN EFNB1 CHSY3 BMP5 TLR4 GLYCTK CX3CR1 KDM5C MSN LYAR ZMAT3 DTX4 AFDN BAHCC1 RAB21 INPP1 TSHZ1 PLS3 POU3F1 RRS1 CD300LG RGPD3 LZTS1 SPTSSA VPS9D1 MKRN2 PPARGC1B ARG2 MAGI1 ZMYND8 RNF128 PKP1 ILRUN PALD1 CDCA7L CNNM2 FLYWCH1 RGPD8 DHX32 CYP4F12 LATS2 DUSP7 KDR ARFGAP2 PDE4D SYNM TRPM7 USP28 ZNF480 TNRC18 MFHAS1 PPP2CA CIC MTRES1 CRY1 MIA2 DCTN5 QKI IGFBP2 LPAR6 GABARAPL1 ACVR2B PTGIR LCMT2 TNFRSF1B ZFHX4 KMT5A ENPP5 EBF2 SH2B1 EAF1 SHISA6 COL4A2 SIK3 SYNPO2L CCDC127 KCNQ4 EIF4H ZNF490 FTL SLC35B4 LYPLAL1 KIAA1217 BMP8A NPIPB3 FOXN2 RUNDC1 SEC24A MUC20 DOP1A IL17D SLC35E2B CLDN12 XIRP2 NFATC3 PAG1 MYO7B PTGER4 CRIM1 ZNF395 POPDC3 INTS11 SMG1 UBR7 HDAC5 OTUD1 ZC3H6 HSPA1A SMAD6 HPN BACH2 NRBF2 PIK3R1 DAB2 KLF7 SCN3B SVEP1 ASB2 DENND2C CHD1L MIB2 ZBTB21 CAMSAP2 TAL2 EMC3 ORAI2 SAT1 ZNF76 COL4A1 RFNG KLF11 FBXW7 H6PD FCN3 DTX2 WFS1 VPS45 FN3K RBM20 THRA ING2 TMCC2 UQCC2 KALRN RECQL4 NEDD9 MGME1 ITSN2 QSOX2 SIM1 NYNRIN ST6GAL1 PODXL IRX3 LMCD1 NFIB MKLN1 PPP2R1B UAP1L1 ARHGEF10L FJX1 SOBP SAMD10 ITIH4 ERO1B HSD11B2 C8G SEPTIN1 SLC9B2 TSC22D3 KAT8 LRRC38 ABCA5 ZDBF2 VDR GOLIM4 KLHL9 SGCG CD58 NDEL1 WEE1 PRRX1 RNF38 ADGRG1 DYRK1A CLCN5 BRD3 FLNB C10orf71 GXYLT1 ETS2 LARP4 PLPP1 TEK TMEM60 LBX1 CDK12 TARBP1 MOCS1 TRIM38 MYL6B PDZRN3 RIMKLB ARPP19 ENTREP1 CHST15 MXRA5 BRAF ELF1 CDKN1A FZD3 LRRC52 CRK RNF144B NR1D2 ZNF451 N4BP2L2 DERL1 ARHGEF37 TRIM25 HYLS1 KLF4 ZNF317 FAM13C ZNF440 SUFU MIF4GD NAP1L5 TCF15 TMEM47 ESRRG CYP27A1 KIF21A GP1BA ELP2 PCIF1 CYP2E1 TMEM94 THRB CPED1 GM2A STAB1 BHLHE41 WDR81 ABCG1 PSMD11 NPIPB13 THOC2 PGBD4 TMEM120A ZIC1 IRF2BP2 SYNPO2 PRR12 BCL7A MEOX1 ATXN7L2 SEMA3C LINGO4 TMEM140 CACNB1 ERFE NPIPB11 FNBP4 ZNF354A TPPP PER1 CHPF2 STX7 CIART MRTFB PITX3 AVIL VGLL2 PMP22
Column: 41598_2021_3393_MOESM2_ESM.xlsx-RRHO_-_B2_ECC_vs_CON-Unnamed_1
Caption: ‘single-bout’ study9, 234 (93%) were identified in the current work and 97 of these (4**1**)  Supplementary Information 2

Genes (531): PRDM2 RPS20 ANKRD37 GLI4 PATZ1 PTGFRN DDX5 ZMYM4 ZNF148 ACSL6 ZNF253 NPIPB6 CECR2 TANGO2 KAT8 ZNF175 OLFM2 ZMYND8 CHRNA10 JUND FASTKD3 MBNL1 MFSD12 ART1 ATP2A1 PCNT RAB21 PSMC3 ADPRHL1 L3MBTL1 IL18 TBC1D3 ZNG1C RPL14 RPL18A ZNF658 LCP1 FBXO32 SUSD6 VWA8 NBPF14 CHD8 MOCS1 SLC26A9 ZKSCAN5 RPS15 PITPNB DNM2 HSPA1A ZCWPW2 RCOR3 NPIPB4 ASB5 BMP2K LSP1 AEN RNF115 IFI16 TBC1D3F RPS27 TBC1D3G ERRFI1 ARID5A AGAP4 ABHD2 JOSD1 RERE PCOLCE TNRC6A RPS5 PRKAG2 KLHL26 EIF2S2 ITGB2 KLHL38 BICRAL NUDT4 SEC24D RPL30 LOC102724428 SDC4 HNRNPA1 MAP2K7 LRRC4 SPATA2 SPHK1 COL5A2 TMOD4 TP53BP2 LAMC1 CSNK1A1 PTPRC BIN1 HSPA1L ZNF441 TMT1B CRY1 LRRC8B EIF4E IRF8 ATF1 MLLT10 SRPK2 ANKZF1 MGME1 ANKRD40 CEP63 ZMYM3 CORO1A RGMB VPS18 RPLP1 SACK1G ZNF555 SSU72 CASTOR2 EXOSC10 NFAT5 MYLK2 DAB2 FSTL1 SOBP PIDD1 FAXDC2 ZFP3 SELPLG ZNF84 ZNF354C SERPINB8 TPM1 PTMS CCL2 CREB5 B3GNT5 MRPS25 NOTCH2 ATXN7L2 MICALL2 CIZ1 CUL3 FKBP10 NBPF15 KLHL40 SLC43A1 PALD1 CASP8AP2 MARCHF5 SPON2 DIAPH1 THBS4 IFRD1 VPS37A LBX1 OSBPL8 PLEKHG2 RFX7 PSMD4 TOB2 MAP3K2 TBC1D3I RPL18 ZNF518A SOX4 ATF7IP ABHD10 PEX2 RRAS2 HSPA1B TSC22D3 PFKFB2 RHOBTB1 STK17B CTCF HAGH ZNF629 TRA2B RPL4 MBP BRF1 C1GALT1 TBC1D3C ETS2 ZNF566 LIMS4 ZNF780B TBC1D3H LRIG2 MACO1 TBC1D3B PIAS1 TRAFD1 DNAJA4 ZSWIM1 GATAD2A RPL6 NBPF10 NPIPB11 CARM1 TUSC3 FXR1 TNFRSF12A TMEM164 TRIM25 ARL4C ZBTB38 CHSY1 NDRG3 LRRC14B DRAP1 RPL27A AMPD3 FUCA1 ASAH1 NPIPB2 SLMAP PPARA MYC ITCH FYB1 COL6A1 ERO1A C4orf46 RPL13A SYNPO2 GNPDA1 THBD TBC1D3K TMEM97 LRRC66 NUP153 HOXC10 KCNQ4 CHST3 PRODH RARA NDEL1 LRPPRC BZW1 TBC1D8 ZNF619 TOP1 ITGA5 KLHL28 ZNF493 TAB1 RAB5IF WDR81 DNAJB4 CYP1B1 ABI1 MYO1B TBC1D3E ELF1 EXD2 PDP1 SLC38A3 SGMS2 FJX1 FRMD8 WDR1 ZNG1B LDB1 PPARGC1A PANK1 HTRA1 PI4KB XPO1 SAT1 HBEGF KDM3B PPP2CA AGAP9 NUDT4B ARHGAP17 KPNA2 ZNF385B PEX12 EIF2AK3 NUMBL CEP95 HSPB8 IER5L RCN3 PNPLA8 MINDY2 ZC3H6 POPDC3 LIMS1 LMOD1 NUP98 SIX1 ADAMTS2 ARRDC4 UBA52 MBD6 PPM1D TRPM7 MYH9 HOXA9 TBL2 MYL11 RPL10 ZNF791 TMEM106C RPL41 FOXO4 NBPF8 ZNF875 ARK2C NBPF26 SHB PRKCQ RAC1 CHD3 GANC ENO1 GID4 ABI3BP TMEM245 TLCD3A WAPL DOT1L ASB7 OSBPL9 RPL7A SEC61A1 WDR26 HNRNPU CEP350 COX17 APPBP2 NIBAN2 VEGFA RAD23A ZC3H12A BLOC1S6 KANTR CLCN6 COL6A3 COL1A2 KRCC1 AMD1 MMP2 PTPN1 GPAT3 MYOG KCMF1 BAG3 RASAL2 BCLAF1P2 LUM YWHAQ PPRC1 TPM4 SHCBP1 CEP85 PALB2 FOS TIAM2 FSD2 CSRNP1 SPI1 ZNF415 GAREM1 ZBED8L SLC27A1 ZBTB4 GPR157 RPL28 RPL10A CDS2 USP28 UBAP1L RPL21 MTSS1 ZNF774 XIRP1 ST13 HNRNPA1L3 USP12 PHLDA1 CEP170B RORC RPL19 NBPF9 SOCS6 MAST4 ZNF195 SLC2A4 ATP1A1 SLC45A3 RICTOR SLC15A4 TSC22D2 RPS6 NBPF11 ISLR RPS11 FLNC SIK1 RPS13 CDC37L1 RAB3A ARPP19 LIMS3 FBXW4 PTPN6 RPL35 HNRNPA1L2 LYZ MN1 PVR WEE1 DNMBP ZSWIM6 PARVG TBC1D3D RPL7 ZFHX4 GLIPR2 HYCC2 TGFB2 ZNF33A NUMA1 NBPF20 UBE2B ZNG1E CMTM3 ZNF585A COL3A1 SLC7A8 MYO5C RBAK MRC2 ANKFY1 NPIPB5 LAPTM5 HOXA13 ZNF10 FGFR1 IL1R1 ENAH CILP SLC30A2 MALT1 PNP KIF1C COL5A1 COL6A2 GOLGA8N DNAJA1 ZNF432 AFF4 DUSP14 DNAJC3 NPIPB12 RPL32 GOLGA8O PRR12 TRUB1 RPL34 THY1 RPS19 PAIP1 SLC41A1 RPL38 CD53 RPL24 NGFR COL12A1 TBC1D3L NRDC KBTBD7 RPUSD2 CCN1 FEM1B ANGPTL2 GOLPH3L CDKN1B OSMR SLC29A1 MYD88 SCARF1 RAC2 PSMB6 GP1BA ANKRD1 MAFK ARHGAP30 SLC9B2 SPEN NPIPB13 PLXNC1 DCAF8 DGKD YPEL3 RPL37 NPIPB8 NPAT PMP22 ATP11B SIN3B JKAMP VMP1 ZNF346 SRGAP3 MEIS1 IFT27 KEAP1 PLEKHF1 ORC5 CUEDC1 NRARP MAPRE1 PPP2CB ZBTB21 UAP1L1 FADS3 EIF4G2 RPL29 TMEM94 MARF1 MAFF ZNF420 FYCO1 ATF3 HIF1A ABRA GUCA1B ATP13A3 CD99L2
Column: 41598_2021_3393_MOESM3_ESM.xlsx-DE_module_hubs-Ensembl_ID; 41598_2021_3393_MOESM4_ESM.xlsx-DE_module_hub_secretome_status-Ensembl_ID
Caption: profile in untrained and/or exercise-habituated muscle (BH-corrected P < 0.05; Fig. 4, Supplementary File **2**)  Supplementary Information 3

Genes (534): HYCC2 SACK1G JOSD1 KIF1C CASTOR2 VWA8 NPIPB3 TBC1D3L ST13 MYLK2 HTRA1 GPAT3 THY1 ARK2C SSU72 SLC15A4 ABI3BP CCN1 CCL2 SPEN SPATA2 NBPF26 HBEGF RBAK ZC3H12A ARHGAP17 ARPP19 CEP170B MYO18A RPS5 ATP13A3 GUCA1B RAB21 MBP FOS IER5L NBPF10 PSMD4 RAC1 NPIPB6 LRRC66 RASAL2 RPL41 RPL38 MARCHF5 ATF3 PFKFB2 MFSD12 IFI16 LAMC1 FXR1 ADAMTS2 FBXW4 MAP2K7 SIX1 IRF8 ENAH RICTOR JUND GLIPR2 MYH9 PEX2 ITGB2 RGMB RPS15 PIAS1 PVR MACO1 ZNF566 CDC37L1 NPAT NPIPB12 ZNF619 GOLGA8O SLC45A3 PPM1D RAB3A TBC1D3 LYZ TRPM7 PATZ1 RPS20 NUDT4 SLC2A4 RFX7 ATP11B JKAMP RPL18A MINDY2 NFAT5 NPIPB13 ZNF774 GNPDA1 UBE2B ZNF658 PTPN6 ABHD2 COL5A2 APPBP2 SLC7A8 ZSWIM1 RARA COL6A3 TAB1 MYO1B PPARA VPS37A ITCH ZBTB21 NBPF8 SLC30A2 IFT27 FKBP10 AEN ZNF175 CEP350 COL6A2 CTCF WAPL CORO1A MOCS1 CD53 CLCN6 ZMYM3 ZNF780B SELPLG MBNL1 TBL2 FSTL1 CARM1 CHRNA10 SEC61A1 AMPD3 MICALL2 LBX1 RPL7 CUL3 RCOR3 HOXA13 RPL4 SOX4 LMOD1 TMEM164 L3MBTL1 CDKN1B PPP2CB RPL28 FBXO32 PRR12 SERPINB8 FSD2 NBPF15 HSPA1L OSMR TMT1B DOT1L ERRFI1 PHLDA1 NUP153 TNFRSF12A NUMA1 SGMS2 LDB1 MYOG BICRAL TBC1D3C FJX1 GAREM1 ANKRD40 PALB2 ZNF791 AGAP9 VMP1 CILP LAPTM5 ZNF346 RPL29 PCNT LIMS3 VEGFA MTSS1 RNF115 ZNF555 SCARF1 MBD6 HOXA9 NDRG3 PLXNC1 COL3A1 DUSP14 NUMBL TIAM2 CSRNP1 ZMYND8 TBC1D3D SUSD6 KLHL28 MYC ZNF10 UAP1L1 KPNA2 NBPF9 HSPB8 ANKRD1 TBC1D3H KLHL38 PITPNB BMP2K SIK1 KLHL26 RAB5IF TOP1 GLI4 LIMS1 DNAJB4 TRIM25 SAT1 HOXC10 RPL13A FASTKD3 CUEDC1 CIZ1 ZKSCAN5 DNAJA4 ZNF33A MT-CO2 MAST4 TMOD4 SRPK2 AMD1 ZNF148 ABHD10 LCP1 ART1 MAFK ZNF195 TRA2B ADPRHL1 WDR26 ETS2 PMP22 ATP1A1 TRAFD1 PCOLCE TBC1D8 EIF4E ASB7 ISLR DIAPH1 TGFB2 WDR81 HSPA1B TMEM106C VPS18 LRRC14B CSNK1A1 DNMBP NIBAN2 SLC26A9 ZNF875 ATF1 ARRDC4 ZNF585A RPL18 ATXN7L2 ATP2A1 DGKD RPL32 THBS4 SIN3B FYB1 PTGFRN ANKRD37 EIF4G2 ACSL6 RPS27 MYL11 RCN3 KEAP1 CHD8 ZBTB4 LIMS4 RORC RPL24 EIF2AK3 OLFM2 NPIPB4 CASP8AP2 PALD1 MYO5C PANK1 PPRC1 IL18 SOCS6 GID4 RPL27A HNRNPU DNM2 KCMF1 TBC1D3E TMEM97 HNRNPA1 SYNPO2 DRAP1 PRDM2 ARL4C SPON2 LRIG2 ELF1 IFRD1 USP12 ZNF354C PLEKHG2 PSMC3 TOB2 FADS3 PI4KB TBC1D3K TSC22D2 RPUSD2 SLC27A1 XPO1 HNRNPA1L3 YWHAQ SLMAP RPL10 COL6A1 CYP1B1 CD99L2 FYCO1 MMP2 ZNF253 PIDD1 XIRP1 USP28 ENO1 GOLGA8N YPEL3 TBC1D3G NRDC B3GNT5 NUP98 NUDT4B PNPLA8 PDP1 ABI1 ZCWPW2 ATF7IP RPLP1 CMTM3 RPL7A MT-CO3 SOBP RPS19 NDEL1 TMEM94 ZBED8L LSP1 EXOSC10 OSBPL9 ZNF441 ANGPTL2 FLNC PEX12 RAD23A FAXDC2 TUSC3 ZSWIM6 ZNF629 NPIPB2 DDX5 ZNF432 PARVG PRKCQ KANTR CECR2 ANKFY1 CHST3 DNAJC3 TMEM245 RPL30 KDM3B MEIS1 NBPF20 HAGH SPI1 CEP95 PTPN1 WDR1 ZNF415 LUM NPIPB5 HNRNPA1L2 NPIPB11 LRPPRC SRGAP3 COX17 UBA52 PPARGC1A RPL14 ZNF493 UBAP1L STK17B SPHK1 ZC3H6 ZNF84 CREB5 SLC43A1 BRF1 MAFF RPS11 KLHL40 TSC22D3 MAPRE1 PRKAG2 TBC1D3F DNAJA1 SLC38A3 AGAP4 AFF4 RRAS2 TP53BP2 GANC RPS6 DAB2 FRMD8 RPL6 BLOC1S6 ZNG1B ITGA5 MALT1 TANGO2 RPL35 OSBPL8 LRRC8B NRARP COL1A2 POPDC3 ZNF420 SLC29A1 KAT8 RPL37 NOTCH2 MARF1 WEE1 RPL34 SHCBP1 CEP85 PTMS CHD3 THBD TNRC6A ZNF518A RPL10A SEC24D ERO1A ARID5A NBPF14 RERE SHB MRC2 COL5A1 SDC4 PSMB6 RPL21 LRRC4 IL1R1 RPS13 ORC5 PNP PAIP1 ZNG1E BAG3 MGME1 PLEKHF1 PPP2CA C4orf46 C1GALT1 FGFR1 HSPA1A CEP63 MRPS25 TPM4 COL12A1 PTPRC TBC1D3I CDS2 TRUB1 KBTBD7 PRODH DCAF8 RAC2 MYD88 ZNF385B CHSY1 MLLT10 TLCD3A EIF2S2 ZMYM4 ZBTB38 TBC1D3B NGFR EXD2 FEM1B KRCC1 MAP3K2 ASB5 ABRA SLC41A1 MN1 CRY1 ANKZF1 RPL19 HIF1A TPM1 SLC9B2 NBPF11 NPIPB8 BCLAF1P2 GOLPH3L FUCA1 KCNQ4 HOMEZ FOXO4 RHOBTB1 GP1BA GATAD2A ZFHX4 ZFP3 BZW1 ASAH1 GPR157 ARHGAP30 BIN1
Column: 41598_2021_3393_MOESM3_ESM.xlsx-DE_module_hubs-Symbol; 41598_2021_3393_MOESM4_ESM.xlsx-DE_module_hub_secretome_status-Symbol
Caption: profile in untrained and/or exercise-habituated muscle (BH-corrected P < 0.05; Fig. 4, Supplementary File **2**)  Supplementary Information 3

Paper: PMC8671437 (part 4 of 6)
